Gene lists read by software from the paper's tables and supplementary files (Rummagene). Names were converted to human gene symbols, whatever the organism studied; row order is not kept.

Genes (14): ARX ATRX DHH DHX37 FGFR2 HHAT MAP3K1 MYRF NR5A1 SOX9 SRY TSPYL1 WT1 ZNRF3
Column: fendo-11-00211.nxml--Implicated_gene
Caption: Gonadal dysgenesis may be isolated or associated with dysmorphic features of non-reproductive organs (**Table 2**)  Disorders of Sex Development (DSD) due to 46,XY gonadal dysgenesisSRYMAP3K1ZNRF3DSSDHX37SOX9WT1NR5A1ATRXDHHFOG2/ZFPM2FGFR2DMRT1/DMRT2HHATARXMYRFTSPYL

Paper: PMC7174651
